Paper: PMC8909294
Gene lists read by software from the paper's tables and supplementary files (Rummagene). Names were converted to human gene symbols, whatever the organism studied; row order is not kept.

Column: cancers-14-01277.nxml--Genetic_Mutation
Caption: invasion was more frequent in the pN+ group (71.4% vs. 8%, p < 0.001). **Table 2**  Results of somatic mutationEGFRBRAFKRASHER2ALK
Genes (5): ALK, BRAF, EGFR, ERBB2, KRAS
